Paper: PMC11076668 (part 3 of 3)
Gene lists read by software from the paper's tables and supplementary files (Rummagene). Names were converted to human gene symbols, whatever the organism studied; row order is not kept.

Column: DataSheet_2.xlsx-M-MDSC-ensembl_id
Genes (261): ACSL1, AGTPBP1, AHNAK, AIF1, ALOX5AP, ANOS1, ANP32A, ANXA1, ANXA3, ANXA5, AOAH, APBB1IP, APLP2, ARHGAP15, ARPC3, ARPC5, ASAP1, ATP2C1, ATP5MC2, ATP5MG, ATXN1, B2M, BASP1, BLOC1S1, BTF3, CALM1, CAP1, CD177, CD36, CD63, CD74, CDA, CKAP4, CKLF, CLIC1, CNTNAP5, COMMD6, COTL1, COX4I1, CR1, CREB5, CSF3R, CSMD1, CST3, CST7, CSTA, CTSD, CTSS, CYRIB, CYSTM1, DDX5, DHFR, DNAH17, DPYD, DUSP1, DYSF, EEF1A1, EEF1D, EEF1G, EEF2, EFHD2, EIF1, EIF3K, EMP3, FAU, FCN1, FGL2, FLNA, FNDC3B, FOS, FPR1, FTH1, FTL, FXYD5, FYB1, GABARAP, GCA, GMFG, GNAI2, GNAQ, GSTP1, GYG1, HIF1A, HLA-A, HLA-B, HLA-C, HLA-E, HNRNPA2B1, IFI30, IFITM2, IL17RA, IL1R2, ITGB2, KCNQ1, LAPTM5, LCN2, LITAF, LSP1, LST1, LTF, LYN, LYZ, MAPK14, MCEMP1, MCL1, MCTP2, MED13L, MEGF9, MMP8, MMP9, MNDA, MS4A6A, MSN, MYL12A, MYL6, MYO1F, NACA, NAMPT, NCF1, NFKBIA, NIBAN1, NUMB, OST4, PABPC1, PADI4, PDHA1, PFDN5, PGD, PGLYRP1, PLAC8, PLXDC2, PPIA, PRR13, PSAP, PTMA, RAB27A, RAB31, RACK1, RBM47, RETN, RHOA, RHOG, RIPOR2, RNF149, ROMO1, RPL10, RPL11, RPL12, RPL13, RPL13A, RPL14, RPL15, RPL17, RPL18, RPL18A, RPL19, RPL21, RPL22, RPL23A, RPL24, RPL26, RPL27, RPL28, RPL29, RPL3, RPL30, RPL31, RPL32, RPL34, RPL35, RPL35A, RPL36, RPL36A, RPL36AL, RPL37, RPL37A, RPL39, RPL4, RPL41, RPL5, RPL6, RPL7, RPL7A, RPL8, RPL9, RPLP0, RPLP1, RPLP2, RPS11, RPS12, RPS13, RPS14, RPS15, RPS15A, RPS16, RPS18, RPS19, RPS2, RPS21, RPS23, RPS24, RPS25, RPS26, RPS27, RPS27A, RPS28, RPS29, RPS3, RPS3A, RPS4X, RPS5, RPS6, RPS7, RPS8, RPS9, S100A10, S100A11, S100A12, S100A4, S100A6, S100A8, S100A9, S100P, SAMHD1, SAT1, SERP1, SERPINB1, SH3BGRL3, SLC10A1, SLC25A37, SLC25A6, SLC26A3, SLC2A3, SLC8A1, SORL1, SRGN, SSH2, STXBP2, SYNE1, TAFA1, TALDO1, TBXAS1, TKT, TMSB10, TMSB4X, TPT1, TSPO, TUBA1A, TXN, TXNIP, TYMP, TYROBP, UBA52, ULK4, VCAN, VIM, WIPI2, XPO5, YWHAB, ZEB2, ZYX
